Source: Rummagene, which extracts columns of genes from supplementary tables. Genes are given as human symbols even where the study used another organism, and not in the table's order.

Genes (7): CYP2D6, UGT1A9, CYP3A4, CYP1A2, CYP2C9, SULT1A3, UGT2B7
Column: v1.xml-Table_1-Primaryhepaticenzymes

Paper: PMC8346204
